Paper: PMC8861360
Gene lists read by software from the paper's tables and supplementary files (Rummagene). Names were converted to human gene symbols, whatever the organism studied; row order is not kept.

Column: fonc-12-841625.nxml--Targets
Caption: autophagy has become a useful strategy to enhance chemosensitivity via different molecular pathways. See **Table 1**  Overexpression of miRNA combat chemoresistance by regulating autophagyATG2A, RAB1BATG5HMGB1ATG4AGRP78USP22Beclin-1BTG1WNT2ATG7ATG4BFOXP1/ATG14DRAM1RictorPTEN/PI3K/AKTStathmin 1STAT3/Bcl2
Genes (10): ATG4A, ATG7, HSPA5, DRAM1, ATG4B, WNT2, USP22, HMGB1, BTG1, ATG5
